Paper: PMC10001101
Source: Rummagene, which extracts columns of genes from supplementary tables. Genes are given as human symbols even where the study used another organism, and not in the table's order.

Column: diagnostics-13-00937.nxml--Unnamed_0
Genes (5): BRAF, EGFR, KRAS, NRAS, PIK3CA
